Paper: PMC10027422
Source: Rummagene, which extracts columns of genes from supplementary tables. Genes are given as human symbols even where the study used another organism, and not in the table's order.

Column: TAN-101-124-s001.docx-0-With_susceptibility_alleles_vs_without_2
Caption: differentially expressed genes (DEGs) were identified across the three different stimulation conditions (Supplementary Table **2**)  Supplemental Table 2. Differentially expressed genes from the RNAseq analysis  Click here for additional data file
Genes (82): RIMOC1, ANKK1, CCDC117, MT1M, CEBPB, CEBPD, NME2, HTRA4, HMGA2, PLCL1, MREG, USP42, SLC30A1, CYP1B1, SLC6A12, HBA2, TNFAIP6, NEK7, SOX5, H2BC5, G0S2, SOCS1, AGER, NDUFA13, EPS8, SMARCD3, ADAM28, SLC71A2, ANKRD52, ZNF66, AKAP7, ZFYVE28, NEK9, SGPP1, OTUD7A, ZFHX3, TDRD9, HLA-DQA2, RNF144B, OTUD1, SORT1, MT1H, UBE2E1, IL24, CLEC17A, ART3, CD9, SPDYE1, KCTD12, POM121, ARRDC4, MEIG1, MS4A6A, HES1, CAB39, AFF3, TMED7, CXCL2, JUN, NFKBIZ, LRP12, CIMAP3, TIPARP, ARL11, ARG1, ESPN, MT1G, PALM2AKAP2, AGAP4, HUWE1, HLA-DQB1, XPOT, CASTOR2, MT1X, ADAM9, PAX5, TAF4B, CHM, MS4A1, HLA-DQA1, CDK17, FUCA1

Column: TAN-101-124-s001.docx-1-Without_susceptibility_alleles_high_responders_vs_with_alleles_low_responders
Genes (20): JUN, LZTS1, ESPN, ACSM1, SLC4A10, CXCL2, ETV3L, MAPKBP1, CCL20, TNFAIP6, SYCP2, CCNK, SYNJ2, GTSE1, ZNF66, METTL24, NFKBIZ, CCL19, CAPRIN2, ITGB8
